Source: Rummagene, which extracts columns of genes from supplementary tables. Genes are given as human symbols even where the study used another organism, and not in the table's order.

Genes (1872): ABCC5, ABCF1, ABHD14B, ABHD18, ABL2, ABT1, ACBD3, ACBD5, ACLY, ACTA2, ACTB, ACTG1, ACTR3, ACVR1B, ACVR2B, ADAM10, ADAM9, ADAMTS1, ADAMTS12, ADAMTS5, ADAR, ADAT1, ADCY9, ADIPOR2, ADNP, ADO, ADPGK, ADRB2, ADRM1, AEBP2, AEN, AFF4, AGAP1, AGMAT, AGO1, AGO2, AGO3, AGO4, AHNAK, AKAP13, AKAP8, ALCAM, ALDOA, ALG13, ALG3, ALG8, AMD1, AMPD2, ANAPC13, ANKFY1, ANKMY2, ANKRA2, ANKRD13A, ANKRD39, ANKRD40, ANKRD46, ANKRD52, ANKRD9, ANLN, ANO2, ANP32E, AP1B1, AP3M1, AP3S2, APAF1, APPBP2, APPL1, ARCN1, AREL1, ARF6, ARFGEF2, ARHGAP19, ARHGAP28, ARHGDIA, ARHGEF40, ARHGEF7, ARID1A, ARID3A, ARID3B, ARIH1, ARK2C, ARL4D, ARL5B, ARL8A, ARNT2, ARPC4, ARPP19, ASAP1, ASB1, ASB6, ASCC2, ASH1L, ASPH, ATF2, ATF6B, ATG16L1, ATG9A, ATP11C, ATP13A3, ATP2A2, ATP2C1, ATP6V1C1, ATP6V1G1, ATPAF1, ATXN1L, ATXN2L, ATXN7L3B, AURKA, AURKB, B3GALNT1, B3GNT5, B4GALT1, B4GALT3, B4GALT6, BACE2, BACH1, BACH2, BAHD1, BASP1, BAZ1A, BAZ1B, BAZ2A, BBX, BCAP29, BCCIP, BCL7B, BCOR, BDP1, BICC1, BIRC6, BLM, BLOC1S1, BLOC1S4, BLTP2, BLTP3A, BLVRB, BMP2, BMP2K, BMP4, BMPR2, BPTF, BRD10, BRD3, BRI3, BRMS1L, BRPF3, BRWD3, BSDC1, BTBD7, BTG2, BTG3, BTN2A1, BTRC, BZW2, C11orf91, C18orf21, C1orf159, C1orf21, C6orf120, C9orf40, CA5B, CABLES1, CAD, CALCOCO2, CALM1, CALU, CAMK2D, CAMSAP1, CAND1, CAP2, CAPRIN1, CAPRIN2, CARF, CARM1, CASP3, CASP8AP2, CBL, CBLL1, CBX5, CCDC106, CCDC50, CCDC71L, CCDC97, CCER2, CCL7, CCNA2, CCND1, CCND2, CCNE2, CCNG1, CCNI, CCNJ, CCT3, CD164, CD200R1, CD46, CD80, CDC25A, CDC34, CDC5L, CDCA2, CDCA3, CDCA4, CDCA5, CDCA8, CDH18, CDH26, CDK13, CDK2, CDK4, CDK6, CDKAL1, CDKN1A, CDT1, CDV3, CELF2, CEMIP, CEMIP2, CENPK, CENPP, CEP120, CEP290, CEP350, CERS2, CERS5, CFAP263, CFL2, CHAMP1, CHD1, CHD4, CHD5, CHD7, CHD8, CHD9, CHKA, CHM, CHPF2, CHRND, CHST3, CHST9, CHTF8, CHUK, CIAO2A, CKAP2L, CKAP4, CKB, CLCF1, CLDN12, CLDN4, CLDND1, CLIC4, CLINT1, CLN6, CLN8, CLTC, CLUH, CMAS, CMKLR1, CNBP, CNNM3, CNOT1, CNOT4, CNOT6, CNTLN, CNTRL, COA7, COBLL1, COG8, COL12A1, COL15A1, COL1A2, COL3A1, COL4A1, COL4A2, COL6A1, COPA, COPG1, COPS6, COQ10B, COX10, COX14, COX16, COX8A, CPEB4, CPS1, CPSF4, CRAMP1, CREB1, CREB3L2, CREBBP, CRK, CRKL, CRTC2, CRY2, CS, CSDE1, CSNK2A1, CSRNP2, CTC1, CTDP1, CTDSPL2, CTNNA1, CTPS2, CTSA, CTSC, CTXN1, CUL1, CUL2, CUX1, CWC15, CXXC5, CYP2B6, CYP2R1, CYTH1, CYTH3, DAAM1, DAP3, DARS2, DCAF1, DCAF15, DCAF6, DCAF7, DCAF8, DCBLD2, DCP2, DCPH1, DCUN1D2, DDHD1, DDOST, DDX17, DDX3X, DDX46, DDX6, DEDD, DEGS1, DENND4B, DENND5A, DERL1, DGCR8, DHCR7, DHTKD1, DHX15, DHX33, DHX57, DIABLO, DIAPH1, DICER1, DIDO1, DIP2B, DIPK1B, DLAT, DLC1, DMKN, DMPK, DNA2, DNAAF9, DNAH1, DNAJA2, DNAJB11, DNAJB9, DNAJC13, DNAJC27, DNASE1, DOCK7, DOK3, DOLK, DOLPP1, DONSON, DORIP1, DPF2, DPH3, DPYSL5, DRG2, DSEL, DSG2, DSP, DST, DTNB, DUSP1, DUSP16, DUSP18, DUSP2, DUSP22, DUSP4, DUSP5, DYNC1H1, DYNC1LI2, DYRK1B, DYRK2, DZIP1, E2F3, E2F4, E2F5, E2F6, ECD, ECE2, ECHDC1, EDEM2, EDEM3, EDN1, EEF1D, EEF2, EEF2K, EFCAB14, EFHD1, EFNA1, EFNB1, EFTUD2, EGLN2, EGR1, EHD4, EHF, EHMT1, EIF1, EIF1AD, EIF2A, EIF2S3, EIF3D, EIF3J, EIF3K, EIF4A1, EIF4E2, EIF4EBP1, EIF4EBP2, EIF4ENIF1, EIF4G2, EIF5B, ELF4, ELOA, ELOVL4, EMC1, EMC10, EN2, ENC1, ENOPH1, ENPP4, ENSA, ENTREP3, EP400, EPB41, EPC1, EPG5, EPHA4, ERC1, ERCC6, ERN1, ERO1A, ESPL1, ESRP1, ETNK1, ETV3, EXO1, EXOC2, EXOC4, EYA3, EZR, F2R, FAABTP, FADS3, FAM168A, FAM219B, FAM222B, FAM43A, FAM53C, FANCM, FAR1, FAS, FASN, FAT1, FAT3, FBL, FBN1, FBXL14, FBXL19, FBXL5, FBXO22, FBXO3, FBXO32, FBXO33, FBXO45, FBXO6, FBXO8, FBXW2, FBXW5, FCHO2, FDPS, FGD6, FGFR1, FHDC1, FHIP2A, FIGN, FKBP1A, FKBP3, FKBP4, FKTN, FLCN, FLII, FLNA, FMC1-LUC7L2, FN1, FNBP1, FNBP4, FNDC3A, FNDC3B, FNTB, FOSL1, FOXD4L6, FOXK1, FOXM1, FOXO1, FOXP1, FOXP2, FRS2, FST, FSTL1, FUCA1, FYRD1, FZD2, FZD3, G3BP1, G6PD, GALNT1, GAN, GAPDH, GAREM1, GARRE1, GATAD2A, GATB, GATM, GCNT2, GDE1, GDF11, GEMIN4, GFOD2, GGA2, GIGYF1, GIPC1, GIT2, GJC1, GLB1, GLI2, GLMN, GLO1, GLRX3, GLRX5, GLS, GLUL, GMFB, GMNN, GMPS, GNB1L, GNG5, GNS, GOLGA4, GOLT1B, GORASP2, GPC4, GPCPD1, GPD2, GPHN, GPM6B, GPN2, GPR157, GPR27, GPR45, GPR63, GPR85, GPRC5A, GPRIN3, GPX7, GRAMD1B, GREB1L, GRK2, GRK6, GRPEL1, GSR, GSTO1, GTF2A1, GTF2B, GTF2F1, GTF2I, GTF3C1, GTF3C2, GTPBP8, GXYLT1, GYG1, H1-10, H1-2, H1-3, H2AX, H2AZ2, H2BC13, H2BC18, HACD2, HAND1, HAPSTR1, HAS2, HBP1, HCFC2, HCN2, HDAC2, HEATR3, HELLS, HERC1, HIC2, HIF1AN, HIPK1, HIPK2, HIPK3, HIVEP2, HLA-B, HLA-C, HM13, HMGA2, HMGB1, HMGCS1, HNRNPA0, HNRNPC, HNRNPF, HNRNPM, HNRNPU, HNRNPUL1, HOMER2, HOXA1, HOXA9, HOXC11, HOXC5, HOXC6, HOXD10, HOXD11, HPS3, HS6ST2, HSBP1, HSBP1L1, HSP90B1, HSPA14, HSPA8, HSPG2, HSPH1, HTR6, HTT, IARS1, ICMT, ICOSLG, IFI44L, IFT122, IFT56, IGDCC3, IGDCC4, IGF1R, IGF2, IGF2BP1, IGF2BP2, IGF2BP3, IGFBP5, IKZF2, IL1A, IL6R, IMPDH1, IMPDH2, INF2, INIP, INO80D, INPP5K, INPPL1, INSR, INTS6L, INTU, IPO4, IQCJ-SCHIP1, IRF2BP2, IRGQ, IRS2, IRS4, ISG20L2, ITGAV, ITGB8, ITPR2, ITPRID2, ITSN2, IVD, JAGN1, JAZF1, JMJD1C, JMJD4, KANK3, KARS1, KAT5, KATNAL1, KATNB1, KAZN, KBTBD6, KCNC4, KCNH2, KCNJ2, KCNN4, KCTD15, KCTD3, KCTD5, KDELR1, KDM3B, KDM5C, KDM6A, KDM6B, KHSRP, KIAA0930, KIAA1549, KIAA1671, KIF1B, KIF21B, KIF2A, KIF5B, KIFAP3, KLF10, KLF11, KLHDC8B, KLHL15, KLHL24, KLHL42, KMT2B, KMT2D, KMT2E, KMT5B, KMT5C, KPNA5, KPNA6, KRABD2, KRABD4, KREMEN1, KRT19, KRT8, LAMC1, LAMC3, LARP1, LARS2, LBR, LCLAT1, LCOR, LEMD3, LEPROTL1, LGMN, LGR4, LHFPL2, LHFPL6, LHX1, LIMD1, LIN28B, LIN52, LIN54, LIPT2, LIX1L, LMBR1L, LMLN, LMNA, LMNB1, LONP2, LONRF1, LPAR1, LPGAT1, LPIN1, LRBA, LRCH2, LRCH4, LRIG2, LRIG3, LRP1, LRRC20, LRRC41, LRRC42, LRRC47, LRRC59, LRRC8A, LSR, LTAP1, LUC7L, LUC7L2, LUZP1, LY6K, LYN, LZTR1, LZTS3, MACC1, MACF1, MACIR, MACROH2A2, MAD2L1, MAGEB1, MAP1B, MAP1S, MAP2K4, MAP2K7, MAP3K1, MAP3K2, MAP3K7, MAP4, MAP4K3, MAPK1, MAPK6, MAPK8, MAPKAP1, MAPRE1, MAPRE3, MARCHF5, MARCHF7, MARCKS, MARCKSL1, MARK2, MARK3, MARS2, MAST1, MATN2, MATR3, MAVS, MBD4, MBD6, MBNL2, MBOAT2, MCM6, MCRIP2, MDM2, MDM4, MEAF6, MEAK7, MED1, MED12, MED13, MED13L, MED14, MED18, MED19, MED21, MED24, MED28, MED8, MEF2D, MELTF, MGA, MGAT4A, MGAT4B, MIB1, MICAL2, MICU1, MIDEAS, MIDN, MIEF1, MKI67, MKLN1, MLH1, MLLT10, MLLT6, MLXIP, MMADHC, MMP14, MMS22L, MOB1A, MOB3C, MOCS3, MON2, MPHOSPH6, MPL, MPZL3, MRFAP1, MRGBP, MRPL15, MRPL17, MRPL42, MRPL9, MRPS2, MRPS31, MRPS9, MS4A10, MSANTD2, MSH6, MSL2, MSMO1, MSN, MT-ATP6, MT-ATP8, MT-CO1, MT-CO3, MT-ND1, MT-ND2, MT-ND3, MT-ND4, MT-ND5, MTCH2, MTCL1, MTCL2, MTDH, MTF2, MTFR1, MTMR10, MTMR12, MTMR14, MTMR9, MTR, MTRF1, MTSS2, MUC16, MVK, MYC, MYCBP2, MYCN, MYDGF, MYH15, MYH9, MYLK3, MYO19, MYO1E, MYO9A, MYO9B, MYOF, MYORG, NAA20, NAA30, NAA50, NAA60, NADK, NAF1, NAP1L1, NAPEPLD, NARF, NARS1, NBEAL2, NBPF1, NCAPD2, NCBP1, NCKAP5L, NCKIPSD, NCLN, NCOA6, NCOR1, NDC1, NDOR1, NDRG3, NDST1, NDST2, NDUFA3, NDUFS5, NDUFV3, NECAB3, NECAP2, NECTIN4, NEK9, NEMP1, NF1, NFAT5, NFATC3, NFE2L1, NFIA, NFS1, NGRN, NHERF1, NHLRC3, NICN1, NIPA1, NIPA2, NLGN2, NLK, NMD3, NME6, NMNAT1, NMT1, NNT, NOC3L, NOCT, NOL4L, NOLC1, NOP10, NPLOC4, NR1H2, NR2F2, NR4A1, NR4A2, NR6A1, NRARP, NRAS, NRBF2, NRP1, NRSN2, NSD3, NSUN4, NT5C2, NT5DC2, NTPCR, NUDT15, NUDT5, NUDT8, NUFIP2, NUP155, NUP160, NUP205, NUP214, NUP58, NUP62, NUP98, NUPR1, NWD1, NXF1, OGA, OLR1, OMA1, ONECUT2, OR2AG1, OR7D2, OS9, OSGEPL1, OTUB1, OTUD5, OTUD7B, OXA1L, OXSR1, P2RX5, PA2G4, PAAF1, PABIR1, PACS1, PACS2, PADI2, PAF1, PAFAH1B1, PAFAH1B2, PAFAH1B3, PAFAH2, PAG1, PAGR1, PALD1, PAN3, PANK3, PAPOLA, PAPPA, PARD6B, PARP1, PARP9, PARS2, PATL1, PAX3, PAXX, PBRM1, PBX1, PBX2, PBX3, PCBP2, PCGF2, PCGF3, PCM1, PCNX2, PCNX3, PCNX4, PCSK6, PCTP, PDCD11, PDCD4, PDE12, PDE4D, PDE4DIP, PDE7A, PDE7B, PDGFB, PDHB, PDHX, PDLIM5, PDP2, PDPR, PDZD2, PEDS1, PEG10, PES1, PEX1, PEX11B, PEX13, PEX19, PFAS, PFKFB2, PFKFB3, PFN1, PGD, PGM2L1, PGRMC1, PGS1, PHACTR4, PHB2, PHF10, PHF19, PHF21A, PHF3, PHF8, PHKA1, PHLDB2, PHRF1, PI4KA, PI4KB, PIAS1, PIDD1, PIEZO2, PIGM, PIGN, PIGP, PIGS, PIGT, PIGW, PIK3IP1, PILRB, PIP4K2C, PITPNM3, PKN2, PLA2G15, PLAG1, PLAGL1, PLAGL2, PLBD2, PLCG1, PLCH1, PLCXD1, PLD3, PLEC, PLEKHA8, PLEKHM2, PLEKHO1, PLK2, PLXNA1, PMAIP1, PMPCA, PMPCB, PNKD, PNMA2, PNP, PNRC1, POC1B-GALNT4, POFUT3, POFUT4, POGK, POGZ, POLD1, POLL, POLQ, POLR2A, POLR2D, POLR3A, POLR3D, POPDC1, POU2F1, PPIF, PPIG, PPM1G, PPME1, PPP1CA, PPP1R10, PPP1R11, PPP1R12A, PPP1R15B, PPP1R2, PPP2CA, PPP2R1A, PPP2R5D, PPP4C, PPRC1, PPT2, PRAMEF13, PRDM1, PRDM2, PRDM4, PRDM5, PRDX6, PREB, PREP, PREX1, PRKAA1, PRKAB2, PRKAR2A, PRKCSH, PRKD2, PRLR, PRMT2IP, PROSER3, PRPF31, PRPF38B, PRPF8, PRR5-ARHGAP8, PRRC2A, PRRC2B, PRRC2C, PRSS21, PRTG, PSAP, PSAT1, PSD3, PSEN1, PSG4, PSKH1, PSMA4, PSMA6, PSMB2, PSMB3, PSMC2, PSMD2, PSME4, PTBP1, PTBP2, PTEN, PTGES2, PTGES3, PTGS2, PTK2, PTP4A1, PTPN1, PTPN4, PTPRJ, PTPRK, PTPRQ, PTPRU, PTRHD1, PUDP, PUM2, PUS1, PVR, PWWP2A, PXDN, PXT1, PYCR1, PYGO2, QNG1, QSOX1, RAB11FIP2, RAB11FIP4, RAB3GAP2, RAB3IP, RAB40C, RAB4A, RABL6, RAC1, RACGAP1, RAD54B, RAD54L2, RAD9A, RAE1, RAI2, RANBP2, RANGAP1, RAP1A, RAPGEF2, RARG, RASSF8, RAVER1, RB1, RB1CC1, RBBP4, RBBP5, RBBP6, RBFOX2, RBL2, RBM10, RBM11, RBM19, RBM4, RBMS1, RBMS2, RBMX, RBPMS, RBSN, RC3H2, RCC1L, RCOR3, RCSD1, RDX, REST, REV3L, REXO1, RFC5, RFK, RFTN1, RFX7, RGMB, RGS16, RGS3, RHBDD2, RHNO1, RHOBTB3, RHOC, RIC1, RIIAD1, RIMKLA, RIMOC1, RIOK2, RIOK3, RIOX1, RIPK2, RLF, RLIG1, RMND5A, RNASEH2B, RNF111, RNF152, RNF167, RNF20, RNF26, RNF38, RNF44, RNF6, RNFT1, RNGTT, RNMT, RO60, ROGDI, ROR1, RPA1, RPF1, RPL10, RPL12, RPL22L1, RPL27A, RPL28, RPLP1, RPLP2, RPN2, RPRD2, RPS24, RPS27, RPS29, RPS4X, RPS6KA3, RPS6KA4, RPS6KA5, RPS6KB2, RPS8, RPSA, RPSA2, RPUSD3, RRAGA, RRAGC, RREB1, RRM2, RRP15, RSBN1L, RSL1D1, RSPRY1, RUNX1T1, S100PBP, SACK1G, SACS, SALL1, SALL3, SALL4, SAMD4B, SAMD9, SARS2, SBF1, SBK1, SBNO1, SCAF4, SCAMP2, SCARB2, SCD, SCMH1, SCRN1, SCYL1, SCYL3, SEC14L1, SEC23IP, SEC24A, SEC24C, SEC31A, SECISBP2L, SEL1L, SEMA4B, SEMA4C, SENP1, SENP5, SEPTIN8, SEPTIN9, SERBP1, SERF2, SERINC3, SERPINH1, SERTAD2, SESN1, SESN2, SESTD1, SETD1A, SETD1B, SETD5, SF3A2, SF3A3, SF3B2, SF3B4, SFSWAP, SGO1, SGSM3, SH3GLB1, SH3TC1, SHANK1, SHISA5, SHKBP1, SHLD3, SHMT2, SHROOM1, SIGMAR1, SIK1, SIKE1, SIM2, SIN3A, SIRAL2, SKA2, SKA3, SKI, SKIC2, SKIL, SKP2, SLC11A2, SLC12A4, SLC12A7, SLC15A4, SLC16A10, SLC16A13, SLC16A14, SLC16A3, SLC16A9, SLC1A4, SLC20A1, SLC25A10, SLC25A13, SLC25A24, SLC25A25, SLC25A27, SLC25A3, SLC25A39, SLC25A6, SLC29A1, SLC2A11, SLC30A3, SLC30A7, SLC35A4, SLC35E3, SLC35F6, SLC38A2, SLC38A7, SLC4A7, SLC52A3, SLC66A1, SLC6A9, SLC71A1, SLC7A5, SLC7A6, SLCO3A1, SLCO4A1, SLCO5A1, SMAD5, SMAD7, SMAP1, SMAP2, SMARCAD1, SMARCB1, SMARCC1, SMARCD1, SMC1A, SMC4, SMG7, SMG9, SMIM13, SMIM15, SMIM8, SMUG1, SNAP23, SNRNP200, SNRPA, SNRPC, SNRPN, SNX13, SNX16, SNX2, SNX24, SNX25, SNX30, SOCS3, SOCS7, SOD2, SON, SP1, SP3, SPAG9, SPATA13, SPATA2, SPCS2, SPCS3, SPECC1, SPINT1, SPN, SPOUT1, SPPL2A, SPRING1, SPTBN1, SPTBN2, SQLE, SRCAP, SREBF1, SREBF2, SREK1, SRF, SRGN, SRM, SRRD, SRRM2, SRSF1, SRSF10, SRSF2, SSB, SSH1, SSX2IP, ST3GAL1, ST3GAL2, ST3GAL6, STAG2, STAM, STAM2, STARD13, STARD3NL, STARD4, STARD7, STAT3, STC2, STIM2, STK24, STK38L, STK4, STK40, STX3, STYXL1, SUB1, SUCO, SUGP2, SUPT4H1, SURF4, SUV39H2, SUZ12, SVIL, SYNE1, SYT7, SZT2, TAB2, TACC3, TADA1, TAF5L, TAF8, TAFA2, TASOR, TBC1D12, TBC1D31, TBC1D4, TBK1, TBPL1, TBX3, TCF20, TCF3, TCF4, TCF7L2, TDP1, TDRD7, TEAD1, TEAD4, TENT2, TEPSIN, TERF1, TERF2, TET2, TET3, TEX2, TEX261, TFAP2A, TFG, TFIP11, TGFBR1, TGFBR2, TGFBR3, TGOLN2, THADA, THAP10, THAP12, THAP2, THBS1, THBS2, THEM6, THG1L, THOC5, THRA, THY1, TIA1, TIMM50, TIMP2, TIMP3, TK1, TLCD1, TLE1, TLN1, TM7SF2, TMBIM6, TMC5, TMC6, TMCO6, TMED4, TMED5, TMEM101, TMEM107, TMEM185B, TMEM201, TMEM243, TMEM267, TMEM38A, TMEM41A, TMEM60, TMPO, TMPPE, TNFAIP1, TNFAIP3, TNFRSF10D, TNFRSF12A, TNFRSF1A, TNFSF10, TNFSF9, TNKS2, TNPO3, TNRC18, TNRC6A, TNRC6B, TNS2, TOMM20, TOR1AIP2, TP53, TP53BP1, TP53INP1, TPP2, TPT1, TRAK1, TRAM1, TRAPPC1, TRIB1, TRIM25, TRIM28, TRIM41, TRIM44, TRIM65, TRIM71, TRIO, TRIOBP, TRMT112, TRPV1, TRRAP, TSC1, TSC22D1, TSC22D2, TSC22D4, TSEN34, TSPAN14, TSPAN3, TSPYL1, TSR1, TSSC4, TST, TTC17, TTI1, TTK, TTLL11, TTLL12, TTLL4, TTLL9, TTYH3, TUBA1B, TUBB, TUBB4B, TUBG1, TUBGCP3, TUBGCP6, TUSC2, TXNDC11, TXNRD1, TYK2, UAP1, UBAP1, UBAP2, UBAP2L, UBASH3B, UBE2D3, UBE2H, UBE2I, UBE2J1, UBE2K, UBE2Q1, UBE2V2, UBE3B, UBE4B, UBN2, UBOX5, UBR2, UBXN8, UGCG, UGGT1, UHMK1, ULK3, UNG, UQCR10, UQCRH, URB1, URM1, UROC1, USE1, USP1, USP10, USP12, USP21, USP22, USP24, USP37, USP42, USP47, USP9X, USPL1, UTP11, UTP15, UTP25, UTRN, UTY, VAMP2, VAPA, VARS1, VAV2, VAV3, VCAM1, VCPIP1, VEZT, VGLL3, VGLL4, VIM, VMA12, VPS13D, VPS36, VPS4A, VPS54, VRK1, WAC, WASL, WBP11, WDFY3, WDR11, WDR24, WDR37, WDR4, WDR41, WDR48, WDR6, WEE1, WIPI2, WNK1, WNK2, WNT1, WNT5B, WNT9A, WSB1, WWC3, XIAP, XK, XPNPEP1, XPO1, XPO5, XPO6, XPO7, XPOT, XRN1, YAF2, YAP1, YIPF1, YIPF5, YLPM1, YME1L1, YOD1, YWHAE, YWHAG, YWHAQ, YWHAZ, YY1, YY1AP1, ZBED4, ZBED6, ZBTB10, ZBTB32, ZBTB34, ZBTB37, ZBTB41, ZBTB44, ZBTB5, ZC3HAV1, ZCCHC14, ZCCHC2, ZDHHC12, ZDHHC18, ZDHHC23, ZDHHC3, ZDHHC6, ZER1, ZFAND5, ZFHX2, ZFHX3, ZFHX4, ZFP3, ZFP36, ZFP62, ZFP92, ZFYVE26, ZHX1-C8orf76, ZKSCAN7, ZMYM1, ZMYND8, ZNF107, ZNF12, ZNF121, ZNF141, ZNF146, ZNF17, ZNF195, ZNF200, ZNF217, ZNF223, ZNF236, ZNF24, ZNF25, ZNF256, ZNF260, ZNF264, ZNF267, ZNF280B, ZNF281, ZNF284, ZNF286A, ZNF317, ZNF33A, ZNF343, ZNF385A, ZNF414, ZNF443, ZNF449, ZNF451, ZNF503, ZNF510, ZNF512B, ZNF518A, ZNF532, ZNF551, ZNF566, ZNF567, ZNF57, ZNF585A, ZNF587, ZNF621, ZNF622, ZNF623, ZNF644, ZNF652, ZNF678, ZNF689, ZNF691, ZNF710, ZNF768, ZNF770, ZNF792, ZNF805, ZNF852, ZNFX1, ZNRF3, ZRANB2, ZSCAN22, ZSCAN25, ZSCAN9, ZSWIM6, ZSWIM8
Column: oncotarget-08-96154-s004.xls-Targets-HG-IEN_vs_LG-IEN-Unnamed_3; oncotarget-08-96154-s004.xls-Targets-HG-IEN_vs_NM-Unnamed_12
Caption: were related to ‘microRNAs in cancer’, ‘proteoglycans in cancer’, ‘hepatitis B’ and ‘cell cycle’ (**Supplementary Table 4**)

Genes (1134): ABCC1, ABI3BP, ACADM, ACSL4, ACTR1A, ACVR2B, ADAM12, ADAM17, ADAMTS1, ADAMTS2, ADAMTS5, ADARB1, ADD3, ADM, ADNP2, ADO, AEN, AFF4, AFTPH, AGAP1, AGGF1, AGO4, AGRN, AHCTF1, AHNAK, AIRIM, AJUBA, AK3, AKAP12, AKAP5, ALDH9A1, AMN1, ANKFY1, ANKIB1, ANKRD13C, ANKRD44, ANO6, ANP32A, ANP32E, AP1S3, AP3S1, APAF1, APEX1, AR, ARF3, ARF6, ARFGEF3, ARHGAP11A, ARHGAP11B, ARHGAP18, ARHGAP35, ARHGAP5, ARID1A, ARID4B, ARL2BP, ARL4A, ARL5B, ARL6IP1, ARL8B, ARNT2, ARPP19, ARRDC3, ASB13, ASXL2, ATAD1, ATL2, ATL3, ATOSA, ATP11A, ATP13A3, ATP1B1, ATP2B1, ATP5F1A, ATP5F1B, ATP5PO, ATP6AP2, ATP8B2, ATRN, AVL9, AZIN1, B4GALT1, B4GALT5, BACE2, BACH1, BAG4, BARD1, BAZ2A, BBC3, BCL2, BCL2L11, BCL2L2, BCL7A, BCL9L, BEND4, BEX2, BHLHE40, BICRAL, BIRC6, BLOC1S2, BLOC1S6, BLTP2, BPNT2, BPTF, BRCA1, BRD1, BRF1, BRINP2, BRWD1, BTBD3, BTBD9, BTF3L4, BTG3, BUB3, C17orf100, C18orf21, C20orf173, C2CD2, C2CD5, C2orf69, C5orf24, C5orf34, C6orf62, C8orf33, CACNA2D1, CACNB4, CALCRL, CALD1, CALM2, CALM3, CALR, CAMK2N1, CAMK4, CAMTA2, CAP1, CARNMT1, CARS1, CAT, CBX4, CBX7, CCDC25, CCDC50, CCDC6, CCDC82, CCL2, CCN1, CCN2, CCNC, CCNE1, CCNG1, CCNG2, CCNJ, CCR6, CCT5, CCT6A, CD164, CD200R1, CD2AP, CD4, CD46, CD48, CD96, CDADC1, CDC27, CDC42SE2, CDC50A, CDCP1, CDIPT, CDK17, CDKN2AIP, CDKN3, CDX2, CEBPA, CEBPB, CEP120, CEP128, CEP350, CEP41, CEP97, CFL1, CHCHD1, CHD7, CHMP2B, CHPF2, CHRM3, CIP2A, CISH, CKAP4, CKAP5, CLASP1, CLPTM1L, CLSTN1, CLTC, CNEP1R1, CNN3, CNOT1, CNOT9, COASY, COL12A1, COL5A1, COPB1, COPS2, COQ8A, CPEB2, CPEB4, CPNE3, CREB1, CREBRF, CREG1, CRIM1, CRKL, CRYBG3, CTDSPL, CTDSPL2, CTNNA1, CTSC, CTSD, CUL2, CXCL2, CYLD, DBF4, DCAF16, DCAF17, DCP2, DCPH1, DCUN1D3, DDAH1, DDHD1, DDIT4, DDX21, DDX23, DDX39B, DDX3X, DDX3Y, DDX5, DDX52, DEK, DENND5B, DERL2, DGUOK, DHCR24, DHX15, DHX33, DIDO1, DIS3, DKC1, DLG1, DMWD, DMXL2, DNAH14, DNAJA2, DNAJB11, DNAJB14, DNMT3A, DOCK3, DORIP1, DPM1, DROSHA, DSG2, DST, DSTN, DTD2, DUSP11, DUSP16, DYNC1LI2, DYNLL2, DYRK2, E2F1, E2F5, E2F7, EAPP, EEIG1, EGFR, EGLN1, EID1, EIF3C, EIF3F, EIF3I, EIF4A2, EIF4E2, EIF4G2, EIF5A, EIF5B, ELAVL2, ELF2, ELL, EML5, ENAH, ENO1, ENO3, ENY2, EP300, EPB41, EPB41L4B, EPC2, ERGIC2, ERO1B, ETS1, ETV6, EXOC8, EYA1, FAM135A, FAM169A, FAM234B, FAM47E-STBD1, FAM91A1, FARP2, FASTKD5, FBL, FBN1, FBXO21, FBXO34, FBXO45, FEM1B, FERMT1, FGFR1, FHL2, FIGN, FKBP4, FLVCR1, FOS, FOSL2, FOXB1, FOXJ3, FOXK2, FOXP1, FRS2, FSAF1, FSTL1, FUS, FYTTD1, G3BP1, G3BP2, GALNT10, GANAB, GAS7, GATA6, GATC, GCNT2, GDA, GDI1, GDPGP1, GFPT1, GGCT, GGNBP2, GHITM, GIGYF1, GLCCI1, GNA13, GNPDA1, GOLGA6L4, GPBP1L1, GPCPD1, GPR183, GPRASP3, GREB1L, GRIA2, GRK2, GRPEL1, GSK3B, GSKIP, GSTCD, GTSE1, H1-0, H1-4, H3-3B, H4C1, H4C11, H4C12, H4C13, H4C14, H4C15, H4C16, H4C2, H4C3, H4C4, H4C5, H4C8, H4C9, HAS2, HASPIN, HDIP1, HECA, HECTD2, HEG1, HELLS, HERC4, HGSNAT, HIF1AN, HIGD2A, HIPK1, HK2, HLA-DQA2, HLA-DRB1, HMGA2, HMGB2, HMGCR, HMGCS1, HNRNPA0, HNRNPF, HNRNPH1, HNRNPH3, HNRNPU, HPRT1, HSP90B1, HSPA1B, HSPA5, HSPA9, HSPH1, HUWE1, HYCC2, ICE2, IFFO2, IFNGR1, IGF1R, IGFBP7, IKBIP, IKZF3, IL1A, IL2RB, IL6ST, ILF2, IMPA1, INIP, INO80D, INSIG1, INTS6, IQGAP2, IREB2, IRF4, IRS2, IST1, ITGA2, ITGB1, JAZF1, JMJD1C, KAT2B, KBTBD2, KCNK1, KCTD20, KCTD3, KDELR2, KHSRP, KIF1B, KIF2C, KIF3A, KIF3B, KLF3, KLHDC10, KLHL15, KLHL5, KLHL7, KMT2A, KMT2C, KMT2E, KNTC1, KPNA1, KPNA2, KPNA4, KPNB1, KRI1, KRIT1, LARP4B, LATS1, LCLAT1, LCMT1, LCOR, LDLRAD4, LEMD3, LGR4, LHFPL2, LIF, LIFR, LIN28B, LIN54, LMCD1, LMO4, LNPEP, LONRF1, LPAR1, LPCAT1, LRIG2, LRP1, LRP6, LRRC58, LRRC8D, LUM, LYPLA1, LYRM1, MACIR, MADD, MAGED1, MAGI3, MAP1B, MAP3K10, MAP3K2, MAP3K21, MAP3K3, MAP3K4, MAP7, MAPK1, MARK1, MARK2, MATR3, MBD3, MBD4, MBD6, MBNL1, MBOAT2, MCL1, MCUR1, MDH2, MDM4, MDN1, MEAF6, MED1, MED13, MED14, MED26, MEPCE, MERTK, MEST, METAP1, METTL2A, MEX3C, MFHAS1, MFSD8, MGA, MGMT, MIDEAS, MIGA2, MIOS, MIS12, MKLN1, MLEC, MLXIP, MMADHC, MME, MMGT1, MNDA, MOB1B, MOSPD2, MRPL34, MRPS18B, MRPS23, MRPS5, MSANTD4, MSI2, MT-ATP6, MT-CO3, MTA1, MTCL1, MTCL2, MTF2, MTHFD1, MTMR9, MTOR, MTPN, MTR, MTX2, MYCBP2, MYH10, MYNN, MYO10, MYO1C, N4BP2, NAA25, NAA50, NAB1, NACC1, NACC2, NANS, NAP1L1, NBN, NCALD, NCOA2, NCOA3, NCOR1, NDC1, NDE1, NDFIP1, NECAP1, NEK3, NEK7, NEO1, NF1, NFE2L1, NFIA, NFX1, NHERF1, NHLRC2, NHLRC3, NIF3L1, NIN, NIPA1, NLK, NME6, NOMO3, NOTCH2, NPNT, NPTN, NR2C2, NR2F1, NR3C1, NR6A1, NRBP1, NRDC, NSD1, NUAK2, NUCKS1, NUDT12, NUDT19, NUDT21, NUMB, NUP188, NUP50, NUP54, ODF2L, OGFRL1, OGT, ONECUT2, OSBPL8, OTUD6B, OXR1, PABPC1, PAFAH1B1, PAK3, PAK4, PAM, PAPPA, PARD6B, PAWR, PCBD1, PCBP1, PCNX4, PCYOX1, PDCD4, PDCD6, PDE10A, PDHX, PDIA6, PDS5A, PEDS1-UBE2V1, PELI1, PEX13, PGR, PGRMC2, PHF10, PHF12, PHF23, PHYH, PIBF1, PICALM, PIK3C2A, PIK3R3, PIP4K2A, PIP4K2B, PITPNA, PITPNB, PKD2, PKIA, PKN2, PLAG1, PLCL2, PLEKHA1, PLEKHA3, PLPP3, PMPCB, PNISR, PNMA1, PNRC2, POC1B-GALNT4, POGK, POLR1F, POLR2A, POPDC1, POSTN, PPA1, PPARA, PPM1A, PPP1CB, PPP1CC, PPP1R15B, PPP1R3B, PPP1R3D, PPP1R9A, PPP2R5E, PPP6C, PRCC, PRCP, PRDX3, PRELID1, PRKCD, PRKCE, PRKDC, PRKRA, PRLR, PRPF39, PRPF8, PRR3, PRRC1, PRRC2B, PRSS56, PRTG, PRXL2C, PSAP, PSD3, PSMA4, PSME4, PTBP3, PTEN, PTK2, PTP4A1, PUDP, PUM1, PURB, PXDN, QKI, RAB12, RAB1A, RAB23, RAB2B, RAB31, RAB3GAP1, RAB5A, RABGAP1, RAD1, RAD23A, RAD51AP1, RALBP1, RAN, RAP1GAP2, RARS1, RASL10B, RB1, RBAK, RBBP7, RBIS, RBM26, RBM27, RBM39, RBM6, RBMS1, RBMX, RBPJ, RC3H1, RCHY1, RCN1, RCN2, RCOR3, RDH10, RESF1, RFC3, RHOB, RICTOR, RIF1, RIMKLB, RIOX1, RIT1, RLF, RMND5A, RNF145, RNF187, RNF19A, RNF24, RNFT1, RO60, RORA, RORB, RPL18A, RPL37, RPLP0, RPN2, RPRD1A, RPS12, RPS6KB1, RPS7, RPS8, RRAGD, RRM2B, RRP1B, RSBN1L, RSF1, RSL1D1, RSPRY1, RTF2, RTN4, RUFY2, SAMD8, SAMD9, SAMSN1, SBNO1, SCAF11, SCAMP2, SCAP, SCD, SCRN1, SEC16A, SEC23IP, SEC24C, SELENOI, SERP1, SERPINE1, SERTAD2, SESN1, SFMBT2, SFT2D2, SGMS2, SH3D19, SH3GLB1, SHOC2, SIK1, SIK2, SIPA1L1, SIRT1, SKIC3, SLC16A6, SLC19A2, SLC20A1, SLC20A2, SLC22A23, SLC25A25, SLC25A36, SLC2A14, SLC2A3, SLC31A1, SLC35A5, SLC35H1, SLC37A3, SLC38A1, SLC39A10, SLC4A7, SLC7A11, SLC7A6OS, SLC9A6, SLFN11, SLK, SLMAP, SMAD7, SMC1A, SMCHD1, SMG7, SMIM13, SMS, SNIP1, SNX4, SNX5, SNX9, SOAT1, SOBP, SOCS5, SOD2, SON, SOX4, SP3, SPATA2, SPATS2, SPG21, SPIDR, SPIN1, SPRED1, SPTBN1, SRGN, SRPK2, SRRM2, SRSF2, SRSF6, SRSF7, SSBP2, SSR3, SSX2IP, ST3GAL5, ST8SIA4, STARD7, STAT3, STC2, STIP1, STK35, STOM, STRN, STT3A, STT3B, STXBP4, SVIP, SWAP70, SYNRG, SYTL5, TAF15, TAF2, TAF5L, TANC2, TAOK1, TARDBP, TASOR2, TBC1D5, TBK1, TBL1XR1, TCAF1, TCF7L2, TCL1A, TCP1, TEF, TES, TFB1M, TGFBR2, THBS1, THNSL1, THOC2, THOC3, THSD7A, THUMPD1, TICRR, TIGD2, TIMP2, TIMP3, TLL1, TM9SF3, TMC5, TMCC1, TMED10, TMED4, TMED7, TMED7-TICAM2, TMEM123, TMEM127, TMEM138, TMEM181, TMEM184C, TMEM41A, TMEM64, TMEM87B, TMEM9B, TMF1, TMOD3, TNPO1, TNRC6A, TNRC6C, TOB1, TOM1L1, TOMM20, TOMM70, TP53INP1, TPM1, TPR, TPT1, TRANK1, TRAPPC4, TRIM21, TRIM33, TRIP12, TRMT1, TRMT10C, TRRAP, TSG101, TSLIG3B, TSPAN5, TTC27, TTI1, TXNDC12, TXNDC15, UBA2, UBAP2L, UBB, UBE2B, UBE2D3, UBE2G1, UBE2J1, UBE2Z, UBE3A, UBE3C, UBE4A, UBN2, UBP1, UBQLN2, UBR3, UHMK1, ULK1, ULK4, UQCRQ, URI1, URM1, USP10, USP24, USP33, USP9Y, USPL1, UTP14A, UTP25, VAMP7, VANGL1, VBP1, VEZF1, VKORC1L1, VMA21, VSNL1, VTA1, WASF1, WASL, WBP2, WDR37, WDR4, WNK1, WSB1, WWC2, WWP1, XIAP, XPO1, XPO6, XRCC6, XRN1, YAP1, YARS1, YOD1, YTHDF3, YWHAB, YWHAG, YY1, ZBTB1, ZBTB10, ZBTB11, ZBTB20, ZBTB37, ZBTB4, ZBTB9, ZC3H11A, ZC3H12B, ZC3H12C, ZCCHC14, ZDHHC12, ZDHHC20, ZDHHC3, ZDHHC7, ZFAND3, ZFAND6, ZFHX3, ZFP14, ZFP30, ZFP36L1, ZFP36L2, ZFP62, ZFP90, ZFR, ZIC2, ZIC5, ZKSCAN1, ZKSCAN8, ZMYM1, ZMYM2, ZMYM6, ZMYND8, ZNF101, ZNF107, ZNF12, ZNF121, ZNF124, ZNF136, ZNF146, ZNF160, ZNF180, ZNF189, ZNF197, ZNF217, ZNF227, ZNF232, ZNF239, ZNF253, ZNF266, ZNF267, ZNF268, ZNF273, ZNF28, ZNF281, ZNF302, ZNF317, ZNF331, ZNF33A, ZNF33B, ZNF367, ZNF382, ZNF426, ZNF429, ZNF432, ZNF439, ZNF440, ZNF451, ZNF483, ZNF503, ZNF519, ZNF526, ZNF530, ZNF543, ZNF544, ZNF557, ZNF561, ZNF564, ZNF567, ZNF568, ZNF587B, ZNF594, ZNF596, ZNF606, ZNF620, ZNF622, ZNF625, ZNF627, ZNF638, ZNF655, ZNF664, ZNF678, ZNF699, ZNF700, ZNF704, ZNF709, ZNF711, ZNF721, ZNF730, ZNF736, ZNF747, ZNF766, ZNF77, ZNF772, ZNF773, ZNF780A, ZNF780B, ZNF800, ZNF804A, ZNF823, ZNF83, ZNF844, ZNF850, ZNF91, ZNF92, ZNRF2, ZSWIM6, ZXDC
Column: oncotarget-08-96154-s004.xls-Targets-HG-IEN_vs_LG-IEN-Unnamed_4; oncotarget-08-96154-s004.xls-Targets-HG-IEN_vs_NM-Unnamed_28
Caption: were related to ‘microRNAs in cancer’, ‘proteoglycans in cancer’, ‘hepatitis B’ and ‘cell cycle’ (**Supplementary Table 4**)

Paper: PMC5707088 (part 2 of 17)
